Source: Rummagene, which extracts columns of genes from supplementary tables. Genes are given as human symbols even where the study used another organism, and not in the table's order.

Genes (9): ACLY, ALDH1A1, BMI1, FASN, NANOG, NOD1, POU5F1, SCD, SOX2
Column: 41368_2024_342_MOESM1_ESM.docx-1-Antibody

Paper: PMC11868650
